Paper: PMC2258187 (part 2 of 2)
Gene lists read by software from the paper's tables and supplementary files (Rummagene). Names were converted to human gene symbols, whatever the organism studied; row order is not kept.

Column: gb-2007-8-11-r247-S1.xls-Cirelli_2004-HUMAN_ORTHOLOG_OF_RAT_CEREBELLUM_GENE
Genes (92): ACTB ACTG1 ACTR2 AKAP12 ALDOA APBB1 ARF1 ARF3 ASIC2 ATP1A1 ATP1A3 BASP1 BCAT1 C2orf69 CACNA1A CAMK2B CAMK2D CAMK4 CANX CD9 CDK5 CNTN1 CNTN2 COA3 COPS7A CORO1B CS CSAD CSPG5 CSRP2 CYP51A1 DLGAP3 DPP6 EDNRB EEF2 EIF4A2 GAMT GDI2 GNA12 GNAI1 GPHN GRB2 GRID2 GSTP1 HMGCS1 IGFBP2 INSIG1 ITPR1 KCNK3 KLC1 LGR4 MAOA MAP2K2 MAT2A MPP3 MSMO1 NFIA NFIB NFIX NR1D1 NR1D2 NSF NXPH1 PCBP4 PCMT1 PDHA1 PEX6 PFKM PIK3R3 PKP4 PPM1B PPP2R1A RAB11B RAB3A RAB5A RHBDL1 RNF4 RPL18A SCD SH3GL1 SH3GL2 SLC1A3 SLC25A11 SNRK ST3GAL2 SV2B SVOP SYT4 TMEM59 UBE2G1 VEGFA ZNF394

Column: gb-2007-8-11-r247-S1.xls-Cirelli_2004-Unnamed_10
Genes (92): ACTB ACTG1 ACTR2 AKAP12 ALDOA APBB1 ARF1 ARF3 ASIC2 ATP1A1 ATP1A3 BASP1 BCAT1 CACNA1A CAMK2B CAMK2D CAMK4 CANX CD9 CDK5 CNTN1 CNTN2 COA3 COPS7A CORO1B CS CSAD CSPG5 CSRP2 CYP51A1 DLGAP3 DPP6 EDNRB EEF2 EIF4A2 GAMT GDI2 GNA12 GNAI1 GPHN GRB2 GRID2 GSTP1 HMGCS1 IGFBP2 INSIG1 ITPR1 KCNK3 KLC1 LGR4 MAOA MAP2K2 MAT2A MPP3 MSMO1 NEFL NFIA NFIB NFIX NR1D1 NR1D2 NSF NXPH1 PCBP4 PCMT1 PDHA1 PEX6 PFKM PIK3R3 PKP4 PPM1B PPP2R1A RAB11B RAB3A RAB5A RHBDL1 RNF4 RPL18A SCD SH3GL1 SH3GL2 SLC1A3 SLC25A11 SNRK ST3GAL2 SV2B SVOP SYT4 TMEM59 UBE2G1 VEGFA ZNF394

Column: gb-2007-8-11-r247-S1.xls-Cirelli_2004-HUMAN_ORTHOLOG_OF_RAT_CEREBELLUM_WAKE_GENE
Genes (256): AASS ACLY ACTN1 ADAT1 ADGRG2 ADH6 AGO2 ANKHD1 ANKRD24 ANLN ANO10 ANP32A ANP32D APAF1 APOA2 ARHGEF7 ARID5B ARMC7 ATAD2 ATP5F1A ATP5MG ATP6V0C AZIN1 BDKRB2 C2CD2L CABLES1 CABP1 CALR CCDC134 CCDC191 CCL24 CD46 CDKL4 CENPW CFAP97 CHERP CHGB CHMP5 CHN1 CIDEB CITED1 CKAP2 CLTC CLTCL1 CNOT10 CNOT7 CRYAB CTCF CTSK CXCL14 CXCR3 CYB5A CYP51A1 DBI DDX21 DDX28 DDX50 DHRS7 DHX16 DIS3 DMTF1 DNAJA1 DNAJA4 DNAJB1 DNMT3L DNPEP DOK3 DUSP1 DUSP12 DYDC2 DYNLL1 EAPP EFCC1 EIF2AK3 ERC1 EVL FAABTP FABP3 FAM186B FBXL6 FDPS FIGLA GALM GCAT GFRAL GGCX GIMAP6 GLS2 GLTP GOLGA7 GPLD1 GPR68 HAUS1 HAUS4 HIVEP2 HSD17B12 HSH2D HSP90AA1 HSP90AB1 HSPA5 HSPA9 HSPB1 HSPH1 ID1 IFT25 IL17RA ILKAP INKA1 INTS14 KCNA1 KDELR2 KLF9 KLHDC4 LDHB LRP2BP LRRC63 LTF LXN MACIR MAEA MAGEE1 MAPK14 MAPK15 MARS1 MFSD6 MGST3 MIS18A MMD2 MORF4L2 MPI MRI1 MTM1 MXI1 MYRFL NAGA NCKAP5L NDUFA8 NDUFB8 NDUFV3 NKAP NOP58 NOS1AP NPTX1 NR2F1 NR4A1 NR4A2 NR4A3 NRBP1 NRBP2 NUP54 OASL OLAH OR11H4 OR14J1 ORC6 PCDHB5 PDE6D PER2 PGK1 PIGF PILRA PKD2L2 PKM PLEKHH1 PLEKHO1 PLOD3 PNPLA3 POM121 PPP3CC PRKCB PRPS1 PSAT1 PSMA2 PSMD11 PSMD4 PSME3 PTPRZ1 RAB36 RACK1 RAF1 RANBP10 RBL2 RBM6 REEP5 RIOK1 RPL35A RPL8 RPP14 RPS4X RTCB RTP3 RUSC1 RUSC2 SAMD1 SAMD13 SCARB2 SCFD1 SERF1A SERF1B SERINC1 SERINC3 SETD5 SFPQ SH2D6 SHISA4 SLC25A13 SLC25A5 SLC25A51 SLC25A52 SLC2A1 SLC35B2 SLC4A1AP SLC50A1 SLC7A13 SLCO1A2 SLX1A SLX1B SNRPF SPG7 SRGN SRP72 SRSF1 SRSF9 STAMBP SULT1A1 SULT1A2 SYNCRIP TAS2R42 TENT5C TF TGM1 TGM4 TIGIT TMED6 TMEM209 TMEM50B TMPO TPD52 TRA2A TRMT1L TRPV4 TSNAXIP1 TTC32 UBE2B UBXN4 UGT8 USP12 VAMP7 XBP1 XRN1 YJU2B YTHDC1 ZFP1 ZNF250 ZNF410 ZNF622

Column: gb-2007-8-11-r247-S1.xls-Cirelli_2004-Unnamed_26
Genes (250): AASS ACLY ACTN1 ADAT1 ADGRG2 ADH6 AGO2 ANKRD24 ANLN ANO10 ANP32A ANP32D APAF1 APOA2 ARHGEF7 ARID5B ARMC7 ATAD2 ATP5F1A ATP5MG ATP5PO ATP6V0C AZIN1 BDKRB2 C2CD2L CABLES1 CABP1 CALR CCDC134 CCDC191 CCL24 CD46 CDKL4 CENPW CFAP97 CHERP CHGB CHMP5 CHN1 CIDEB CITED1 CKAP2 CLTC CLTCL1 CNOT10 CNOT7 CRYAB CTCF CTSK CXCL14 CXCR3 CYB5A CYP51A1 DBI DDX21 DDX28 DDX50 DHRS7 DHX16 DIS3 DMTF1 DNAJA1 DNAJA4 DNAJB1 DNMT3L DNPEP DOK3 DUSP1 DUSP12 DYDC2 DYNLL1 EAPP EFCC1 EIF2AK3 EIF4EBP3 ERC1 EVL FAABTP FABP3 FAM186B FBXL6 FDPS FIGLA GALM GCAT GFRAL GGCX GIMAP6 GLS2 GLTP GOLGA7 GPLD1 GPR68 HAUS1 HAUS4 HIVEP2 HSD17B12 HSH2D HSP90AA1 HSP90AB1 HSPA5 HSPA9 HSPB1 HSPH1 ID1 IFT25 IL17RA ILKAP INKA1 INTS14 KCNA1 KDELR2 KLF9 KLHDC4 LDHB LRP2BP LTF LXN MACIR MAEA MAGEE1 MAPK14 MAPK15 MGST3 MIS18A MMD2 MORF4L2 MPI MT-CYB MT-ND5 MTM1 MXI1 MYRFL NAGA NCKAP5L NDUFA8 NDUFB8 NDUFV3 NOS1AP NPTX1 NR2F1 NR4A1 NR4A2 NR4A3 NRBP1 NRBP2 NUP54 OASL OLAH OR11H4 OR14J1 ORC6 PCDHB5 PDE6D PER2 PGK1 PIGF PILRA PKD2L2 PKM PLEKHH1 PLEKHO1 PLOD3 PNPLA3 POM121 PPP3CC PRKCB PRPS1 PSAT1 PSMA2 PSMD11 PSMD4 PSME3 PTPRZ1 RAB36 RACK1 RAF1 RANBP10 RBL2 RBM6 REEP5 RIOK1 RPL35A RPL8 RPP14 RPS28 RPS4X RTCB RTP3 RUSC1 RUSC2 SAMD1 SAMD13 SCARB2 SCFD1 SERF1A SERINC1 SERINC3 SETD5 SFPQ SH2D6 SHISA4 SLC25A13 SLC25A5 SLC25A51 SLC25A52 SLC2A1 SLC35B2 SLC4A1AP SLC50A1 SLC7A13 SLCO1A2 SNRPF SPG7 SRP72 SRSF1 SRSF9 STAMBP SULT1A1 SULT1A2 SULT1A3 SULT1A4 SYNCRIP TAS2R42 TBCE TENT5C TF TGM1 TGM4 TIGIT TMED6 TMEM50B TMPO TPD52 TRPV4 TSNAXIP1 TTC32 UBE2B UBXN4 UGT8 USP12 VAMP7 XBP1 XRN1 YJU2B YTHDC1 ZFP1 ZNF250 ZNF410 ZNF622

Column: gb-2007-8-11-r247-S1.xls-Cirelli_2004-HUMAN_ORTHOLOG_OF_RAT_CORTEX_SLEEP_GENE
Genes (213): ACAA1 ACAT1 ACTB ADAP1 ADGRL3 AKR1B1 ALDOA ALPG ALPI ALPP ANAPC2 APBB1 APLP1 ARF1 ARF3 ARHGEF2 ARL3 ARL6IP5 ARPP21 ASF1A ATP1A1 ATP1A3 ATP6V0C BABAM2 BEX4 BIN1 BLOC1S1 C1QTNF4 C1orf198 C1orf216 C3orf80 CA11 CA2 CA8 CAMK2N1 CAMK4 CAP1 CAP2 CD47 CD83 CDPF1 CHMP2A CIRBP CMIP CNP COA3 CORO1B COX17 CRTAC1 CSPG5 DACT2 DBP DCTN2 DDRGK1 DDX54 DENND1A DNAJC4 DPH1 DPP6 DTNBP1 EEF2 EFS EIF3C EIF3CL EIF3K EIF4A2 EIF4B EIF4H EPHA5 ESD EVI5L FBXO15 FBXW2 FDFT1 FKRP GABBR1 GADD45GIP1 GLG1 GLTP GM2A GMPR GNB5 GNG8 GOT2 GRM2 GSTP1 H1-10 HMGCS1 HOPX INO80B INPP1 INSIG1 IPO9 JAKMIP1 JPT1 JTB KCND2 KCNK2 KCNK3 KIAA1143 KLC1 LPCAT1 LRRC4B LSAMP LSM3 LY6H MAG MAN2B2 MEA1 MED30 MINDY2 MINK1 MOBP MRFAP1 MRFAP1L1 MRFAP1L2 MRPL36 MRPL40 MRPS18B MTCH1 NCS1 NFIX NIFK NR1D1 NR1D2 NSF NSG2 NXPH1 OTX1 OXA1L PALS1 PDAP1 PDE1B PHOSPHO2 PITHD1 PKIA PLLP PLPP3 PODXL2 POLR3K PPDPF PPM1G PPP1R14A PPP1R1B PRKAA2 PSMB5 PSMB7 PTGR3 PTMS PTPA PUM2 RAB14 RAB1B RAB2B RAB3A RAB40A RAB40AL RAB40B RAB4A RAD23B RALY RAMP3 RASD2 RBFOX1 RGS17 RNF187 RPL34 RPS20 S100A16 SCD SELENOH SETD4 SF3B1 SHISA4 SLC25A11 SLC25A12 SLC2A13 SLC2A6 SOX4 SREBF1 SRPK2 SSBP4 SSU72 STMN2 SVOP SYS1 TECPR1 TEX264 TKT TLE5 TMEM42 TOM1 TOR3A TRAPPC2L TSPYL4 TUBG2 UBE2G1 UBL5 UBXN1 UFC1 URI1 USP2 USP7 VPS28 WASHC2A WASHC2C WDR54 YWHAZ ZFHX3 ZFP91 ZNF292 ZNF394 ZYX

Column: gb-2007-8-11-r247-S1.xls-Cirelli_2004-Unnamed_42
Genes (202): ACAA1 ACAT1 ACTB ADAP1 ADGRL3 AKR1B1 ALDOA ALKBH6 ALPG ALPI ALPP ANAPC2 APBB1 APLP1 ARF1 ARF3 ARHGEF2 ARL3 ARL6IP5 ASF1A ATP1A1 ATP1A3 ATP6V0C BABAM2 BEX4 BIN1 BLOC1S1 C1QTNF4 C1orf198 CA11 CA2 CA8 CAMK2N1 CAMK4 CAP1 CAP2 CD47 CD83 CHMP2A CIRBP CNP COA3 CORO1B COX17 CRTAC1 CSPG5 DACT2 DBP DCTN2 DDX54 DENND1A DNAJC4 DPH1 DPP6 DTNBP1 EEF2 EFS EIF3C EIF3K EIF4A2 EIF4B EIF4H EPHA5 ESD EVI5L FBXO15 FBXW2 FDFT1 FKRP GABBR1 GADD45GIP1 GLG1 GLTP GM2A GMPR GNB5 GNG8 GOT2 GRM2 GSTP1 H1-10 HMGCS1 INO80B INPP1 INSIG1 IPO9 JAKMIP1 JPT1 JTB KCND2 KCNK2 KCNK3 KIAA1143 KLC1 KLHL22 LPCAT1 LRRC4B LSAMP LSM3 LY6H MAG MAN2B2 MARCKS MEA1 MED30 MINDY2 MINK1 MOBP MRFAP1 MRFAP1L1 MRPL36 MRPL40 MRPS18B MTCH1 NCS1 NDUFA13 NFIX NIFK NR1D1 NR1D2 NSF NXPH1 OTX1 OXA1L PALS1 PDAP1 PDE1B PHOSPHO2 PITHD1 PKIA PLLP PLPP3 PODXL2 POLR3K PPM1G PPP1R14A PPP1R1B PRKAA2 PSMB5 PSMB7 PTGR3 PTMS PTPA PUM2 RAB14 RAB1B RAB2B RAB3A RAB40A RAB40B RAB4A RAD23B RALY RAMP3 RASD2 RGS17 RNF187 RPL34 RPS20 S100A16 SCD SELENOH SETD4 SF3B1 SHISA4 SLC25A11 SLC25A12 SLC2A13 SLC2A6 SOX4 SREBF1 SRPK2 SSBP4 SSU72 STMN2 SVOP TEX264 THTPA TKT TLE5 TMEM42 TOM1 TOR3A TRAPPC2L TSPYL4 TUBG2 UBE2G1 UBL5 UFC1 URI1 USP2 USP7 VDAC1 VPS28 WASHC2A WDR54 YWHAZ ZFHX3 ZFP91 ZNF292 ZNF394 ZYX

Column: gb-2007-8-11-r247-S1.xls-Cirelli_2004-HUMAN_ORTHOLOG_OF_RAT_CORTEX_WAKE_GENE
Genes (325): ABHD17C ACADL ACTL7B ADAM9 ADIPOQ ADIPOR1 AFDN AFG2A AHCYL1 AMELX AMELY AMN1 ANKRD17 ANLN ANXA11 ARC ARHGEF17 ARHGEF3 ARIH1 ARMC12 ARV1 ASAP1 ATG9A ATP6V0A2 BCL6 BHLHE40 BHLHE41 BTBD10 BUD31 C12orf43 C1QB C9orf40 CBFA2T3 CCDC127 CCDC28A CCDC47 CCN2 CD164 CDIP1 CELF6 CHORDC1 CLCNKA CLCNKB CLK1 COCH COX16 CPEB2 CPNE3 CRKL CRYAB CSGALNACT2 CSTF2 CSTF2T CSTF3 CTNNA1 CTPS1 CWC15 CX3CL1 DAPK1 DBT DDIT3 DDX46 DFFA DGUOK DIXDC1 DLC1 DMTF1 DNAJA4 DNAJB1 DNAJB5 DPH2 DUSP1 DUSP6 DVL3 EDEM1 EFTUD2 EGR1 EGR2 EIF1AY EIF4G2 ELMO2 EMC2 EPHX3 ERMP1 ERP44 ERRFI1 EZH1 FAM174A FAM3C FAM43A FAM43B FAM91A1 FBXO3 FERMT2 FKBP9 FMNL1 FMO3 FOS FYTTD1 GALNT1 GFUS GHITM GJB6 GLRX3 GNE GPATCH4 GPBP1 GPD1 GRAMD1A GRAMD1B GRSF1 HBA1 HBA2 HECTD2 HEXIM1 HIGD2A HIGD2B HIVEP2 HMGN3 HNRNPC HNRNPCL1 HNRNPLL HNRNPR HSPA1A HSPA1B HSPA1L HSPA5 HSPB1 IGFBP7 IL6R INO80C INTS6 INTS6L INTS8 ISOC1 IVNS1ABP KLF10 KLHL2 KLRC1 KLRC2 KLRC3 LCK LHFPL6 LONP2 LPIN1 LRATD1 LRP1 LRP1B LRRC59 LRRC72 LUC7L2 LURAP1L LYZ MAOA MARK3 MAX MED13 MEF2C MICOS10 MMD MORF4L1 MTMR4 MTPAP NADK2 NAMPT NCBP1 NDFIP2 NFKBIA NKRF NLK NPTX1 NR4A1 NR4A3 NRCAM NRP1 NUP58 NXF1 OGN ORC5 OSBPL9 P4HA1 P4HA2 PAM PAXBP1 PDE4B PDP1 PELI1 PER2 PHF14 PHTF1 PIK3R1 PIP4P2 PLAT PLCL1 PLEKHA3 PLXNB2 PNISR PNN PNPT1 PPFIBP1 PPM1D PPP1R11 PPP2R2D PPP4R2 PREB PRKCB PRKD3 PRPF38B PRRC2C PSMD4 PSPH PTGS2 PTK2 PTPN1 PTPN3 PUM2 PYURF RAB11A RAB21 RALBP1 RALGAPA1 RAPGEF2 RASA1 RASD1 RASL11A RBM24 RBM25 RBM4 REXO4 RFWD3 RGS2 RIPOR1 RNF146 RNF20 RNPC3 RPS4X RUFY3 SAGE1 SEPTIN2 SF1 SFPQ SFR1 SGK1 SGMS1 SIK1 SLC25A46 SLC2A1 SLC38A2 SLC4A11 SLX1A SLX1B SPRED1 SREK1 SRF SRP72 SRPK1 SRSF10 SRSF11 SRSF6 SSTR2 ST6GAL1 ST6GAL2 STARD8 SULT1A1 SULT1A2 SYNE1 SYNJ2 SYT4 TAF13 TARDBP TCERG1 TFDP1 TFDP3 TGFBR1 THAP12 TIMP3 TIPARP TLCD4 TMED4 TMEM263 TMTC4 TNFSF13 TNIK TNKS2 TNS3 TOP1 TOX4 TP53RK TPM4 TRA2A TRIB2 TRIO TSC22D3 TTC33 UBE2D3 UBE2Q1 UBP1 UBR2 UFM1 ULK1 USP16 USP33 USP54 USP9X USP9Y VDAC3 VEZF1 VHL VHLL VPS13A VPS4B WDR47 WNK1 XBP1 XPO1 YIPF6 YTHDF1 YWHAE ZBTB16 ZBTB7A ZBTB7C ZFC3H1 ZFP91 ZNF319 ZPR1

Column: gb-2007-8-11-r247-S1.xls-Cirelli_2004-Unnamed_58
Genes (318): ACADL ACTL7B ADAM9 ADIPOQ ADIPOR1 AFDN AFG2A AHCYL1 AMELX AMELY AMN1 ANKRD17 ANLN ANXA11 ARC ARHGEF17 ARHGEF3 ARIH1 ARMC12 ARV1 ASAP1 ATG9A ATP6V0A2 BCL6 BHLHE40 BHLHE41 BTBD10 BUD31 C12orf43 C1QB C9orf40 CBFA2T3 CCDC127 CCDC28A CCDC47 CCN2 CD164 CDIP1 CELF6 CHORDC1 CLCNKA CLCNKB CLK1 COCH COX16 CPEB2 CPNE3 CRKL CRYAB CSTF2 CSTF2T CSTF3 CTNNA1 CTPS1 CX3CL1 DAPK1 DBT DDIT3 DDX46 DFFA DGUOK DIXDC1 DLC1 DMTF1 DNAJA4 DNAJB1 DNAJB5 DPH2 DUSP1 DUSP6 DVL3 EDEM1 EFTUD2 EGR1 EGR2 EIF1AY EIF4G2 ELMO2 EMC2 EPHX3 ERMP1 ERP44 ERRFI1 EZH1 FAM174A FAM3C FAM43A FAM43B FAM91A1 FBXO3 FERMT2 FKBP9 FMNL1 FMO3 FOS FYTTD1 GALNT1 GFUS GHITM GJB6 GLRX3 GNE GPATCH4 GPBP1 GPD1 GRAMD1A GRAMD1B GRSF1 HBA1 HBD HECTD2 HEXIM1 HIGD2A HIGD2B HIVEP2 HMGN3 HNRNPC HNRNPCL1 HNRNPLL HNRNPR HSPA1A HSPA1B HSPA1L HSPA5 HSPB1 IGFBP7 IL6R INO80C INTS6 INTS6L INTS8 ISOC1 IVNS1ABP KLF10 KLHL2 KLRC1 KLRC2 KLRC3 LCK LHFPL6 LONP2 LPIN1 LRATD1 LRP1 LRP1B LRRC59 LUC7L2 LURAP1L LYZ MAOA MARK3 MAX MED13 MEF2C MMD MORF4L1 MT-CYB MT-ND5 MTMR4 MTPAP NADK2 NAMPT NCBP1 NDFIP2 NFKBIA NKRF NLK NPTX1 NR4A1 NR4A3 NRCAM NRP1 NUP58 NXF1 OGN ORC5 OSBPL9 P4HA1 P4HA2 PAM PDE4B PDP1 PELI1 PER2 PHF14 PHTF1 PIGY PIK3R1 PIP4P2 PLAT PLCL1 PLEKHA3 PLXNB2 PNISR PNN PNPT1 PPFIBP1 PPM1D PPP1R11 PPP2R2D PPP4R2 PREB PRKCB PRKD3 PRPF38B PRRC2C PSMB9 PSMD4 PSPH PTGS2 PTK2 PTPN1 PTPN3 PUM2 RAB11A RAB21 RALBP1 RAPGEF2 RASA1 RASD1 RASL11A RBM24 RBM25 RBM4 REXO4 RFWD3 RGS2 RIPOR1 RNF146 RNF20 RNPC3 RPS4X RUFY3 SAGE1 SF1 SFPQ SFR1 SGK1 SGMS1 SLC25A46 SLC2A1 SLC38A2 SLC4A11 SPRED1 SREK1 SRF SRP72 SRPK1 SRSF10 SRSF11 SRSF6 SSTR2 ST6GAL1 ST6GAL2 STARD8 SULT1A1 SULT1A2 SULT1A3 SULT1A4 SYNE1 SYNJ2 SYT4 TAF13 TARDBP TCERG1 TFDP1 TFDP3 TGFBR1 THAP12 TIMP3 TIPARP TLCD4 TMED4 TMEM263 TMTC4 TNFSF12 TNIK TNKS2 TNS3 TOP1 TOX4 TP53RK TPM4 TRIB2 TRIO TSC22D3 TTC33 UBE2D3 UBE2Q1 UBP1 UBR2 UFM1 ULK1 USP16 USP33 USP54 USP9X USP9Y VDAC3 VEZF1 VHL VHLL VPS13A VPS4B WDR47 WNK1 XBP1 XPO1 YIPF6 YTHDF1 YWHAE ZBTB16 ZBTB7A ZBTB7C ZFC3H1 ZFP91 ZNF319 ZPR1

Column: gb-2007-8-11-r247-S1.xls-Terao_2006-HUMAN_ORTHOLOG_OF_RAT_CORTEX_RS_UP_GENE
Genes (23): ARRB2 CX3CL1 EGR1 FGFR4 GNRHR GRIA3 HTR7 IFFO1 IRF1 KCNJ8 KCNMB1 KCNS1 NOS2 NPTX2 PIK3R1 PNCK RNF112 SKA1 SMARCB1 STAT3 STX5 VGF WDR74

Column: gb-2007-8-11-r247-S1.xls-Terao_2006-Unnamed_10
Genes (23): ARRB2 CNTF CX3CL1 EGR1 FGFR4 GNRHR GRIA3 HTR7 IRF1 KCNJ8 KCNMB1 KCNS1 NOS2 NPTX2 PIK3R1 PNCK RNF112 SKA1 SMARCB1 STAT3 STX5 VGF WDR74

Column: gb-2007-8-11-r247-S1.xls-Terao_2006-HUMAN_ORTHOLOG_OF_RAT_CORTEX_RS_DOWN_GENE
Genes (22): ADRA2A ADRB3 CHRM3 CNTN3 COQ8A CTSK EGR1 GRIK4 GRK1 GRK2 GRK3 GRK7 HES1 HES4 KCND2 KIT MAP1B RAB1B SMN1 SMN2 STX5 TAC1

Column: gb-2007-8-11-r247-S1.xls-Terao_2006-Unnamed_26
Genes (21): ADRA2A ADRB3 CHRM3 CNTN3 COQ8A CTSK EGR1 GRIK4 GRK1 GRK2 GRK3 GRK7 HES1 HES4 KCND2 KIT MAP1B RAB1B SMN2 STX5 TAC1

Column: gb-2007-8-11-r247-S1.xls-Terao_2006-HUMAN_ORTHOLOG_OF_RAT_CORTEX_SD_UP_GENE
Genes (52): ADRA1D ARRB2 BOK CAMK2D CBX6 CDC42BPA CEBPB CHRM2 CTNND2 CX3CL1 CXCR4 DLGAP4 EGR1 FEZ2 FGFR1 FOS GJA1 GRIA3 GRID2 GRIN3A HTR7 IGFBP3 ITPR1 JAK2 KCNB1 KCND2 KCND3 KCNF1 KCNJ4 KCNS1 MAP1B MAPK9 MPRIP NF1 NPTX2 NR4A1 NR4A3 NXPH4 OPRL1 PIK3R1 PNCK RAB1B RB1 RNF112 SLC32A1 SNAP23 SNAP25 STX5 SVOP TAC1 VGF WDR74

Column: gb-2007-8-11-r247-S1.xls-Terao_2006-Unnamed_42
Genes (52): ADRA1D ARRB2 BOK CAMK2D CDC42BPA CEBPB CHRM2 CTNND2 CX3CL1 CXCR4 DLGAP4 EGR1 FEZ2 FGFR1 FOS GJA1 GRIA3 GRID2 GRIN3A HTR7 IGFBP3 ITPR1 JAK2 KCNB1 KCND2 KCND3 KCNF1 KCNJ4 KCNS1 MAP1B MAPK9 NEFL NF1 NPTX2 NPTXR NR4A1 NR4A3 NXPH4 OPRL1 PIK3R1 PNCK RAB1B RB1 RNF112 SLC32A1 SNAP23 SNAP25 STX5 SVOP TAC1 VGF WDR74

Column: gb-2007-8-11-r247-S1.xls-Terao_2006-HUMAN_ORTHOLOG_OF_RAT_CORTEX_SD_DOWN_GENE
Genes (25): ARAF AVPR1B CAPN9 CCR1 GRIA4 GRIN3A GRM5 HSD17B10 IGF2 IGFBP6 KCNJ1 KCNJ3 NES NOS2 NXPH3 OR1E1 OR1E2 PRKCG SLC18A3 SMN1 SMN2 SOX10 STK10 TAC3 TNFRSF1A

Column: gb-2007-8-11-r247-S1.xls-Terao_2006-Unnamed_58
Genes (24): ARAF AVPR1B CAPN9 CCR1 GRIA4 GRIN3A GRM5 HSD17B10 IGF2 IGFBP6 KCNJ1 KCNJ3 NES NOS2 NXPH3 OR1E1 OR1E2 PRKCG SLC18A3 SMN2 SOX10 STK10 TAC3 TNFRSF1A

Column: gb-2007-8-11-r247-S1.xls-Cirreli_2005-HUMAN_ORTHOLOG_OF_FLY_4AM_4PM_GENE
Genes (126): AASDH ABCG1 ABCG4 ACBD7 ACE ADPRH ADPRHL1 AHCYL1 AHCYL2 AMPH ANOS1 AQP2 AQP4 AQP5 AQP6 ARRDC2 ARRDC3 ARRDC4 BAK1 BAX BCL2 BCL2A1 BCL2L1 BCL2L10 BCL2L2 BIN1 BIN2 BIN3 BKGD BOK CLN3 CLOCK CRYL1 DBI DCT DIAPH1 DIAPH2 DIAPH3 DNAI4 DTNA DTNB DYRK4 G6PD GCLC GCLM GPD1 GPD1L GSTT2 GSTT2B HES1 HES4 HPGD HYI KCNK16 KCNK17 LALBA LARP6 LYZ LYZL1 LYZL2 LYZL4 MINDY4 MIP MMP2 MMP9 MPV17L NAGK NPAS2 PAPSS1 PAPSS2 PER1 PER2 PER3 PGLS PHF12 PHKB PITPNM1 PITPNM2 PPAT RAB34 RAB36 RNF128 RNF130 RNF133 RNF149 RNF150 SCARB1 SCD SCD5 SESN1 SESN2 SESN3 SESTD1 SLC16A14 SLC16A9 SLC17A1 SLC17A2 SLC17A3 SLC17A4 SLC17A5 SLC19A1 SLC19A2 SLC19A3 SOAT1 SOAT2 SOD1 SPACA3 SPACA5 SPACA5B SPSB3 TALDO1 TENT5A TENT5B TENT5C TENT5D THEM6 TKT TKTL1 TKTL2 TYR TYRP1 UNC93A UNC93B1 USP16 USP45 USP8

Column: gb-2007-8-11-r247-S1.xls-Cirreli_2005-Unnamed_14
Genes (124): ABCG1 ABCG4 ACBD7 ACE ADPRH ADPRHL1 AHCYL1 AMPH ANOS1 AQP1 AQP2 AQP4 AQP5 AQP6 ARRDC2 ARRDC3 ARRDC4 BAK1 BAX BCL2 BCL2A1 BCL2L1 BCL2L10 BCL2L2 BIN1 BIN2 BIN3 BKGD BOK CLN3 CLOCK CRYL1 DBI DCT DIAPH1 DIAPH2 DIAPH3 DNAI4 DTNA DTNB DYRK4 G6PD GCLC GCLM GPD1 GPD1L GSTT1 GSTT2 HES1 HES4 HPGD HYI KCNK16 KCNK17 LALBA LARP6 LYZ LYZL1 LYZL2 LYZL4 LYZL6 MIP MMP2 MMP9 MPV17L NAGK NPAS2 PAPSS1 PAPSS2 PER1 PER2 PER3 PGLS PHF12 PHKB PITPNM1 PITPNM2 PPAT RAB34 RAB36 RNF128 RNF130 RNF133 RNF149 RNF150 SCARB1 SCD SCD5 SESN1 SESN2 SESN3 SESTD1 SLC16A14 SLC16A9 SLC17A1 SLC17A2 SLC17A3 SLC17A4 SLC17A5 SLC19A1 SLC19A2 SLC19A3 SOAT1 SOAT2 SOD1 SPACA3 SPSB3 TALDO1 TENT5A TENT5B TENT5C TENT5D THEM6 TKT TKTL1 TKTL2 TXNIP TYR TYRP1 UNC93A UNC93B1 USP16 USP45 USP8

Column: gb-2007-8-11-r247-S1.xls-Cirreli_2005-HUMAN_ORTHOLOG_OF_FLY_WAKE_GENE
Genes (132): ABCG1 ABCG4 ACACB ACBD7 ACOT9 ACOX1 ACSS1 ACSS2 AEBP1 AGPAT1 AGPAT2 AGXT ALDOA ALDOB ALDOC AMT AQP2 AQP4 AQP5 AQP6 ARL3 BAK1 BAX BCL2 BCL2A1 BCL2L1 BCL2L10 BCL2L2 BOK CDO1 CPA1 CPA2 CPA3 CPA4 CPA5 CPA6 CPB1 CPB2 CPD CPE CPN1 CPO CPXM1 CPXM2 CPZ CRY1 CRY2 CYP4V2 DAO DBI DDO DHDH DUSP10 FAR1 FAR2 FASN GALK2 GALM GART GINS2 GPD1 GPD1L HAO1 HAO2 HGD HPD HPDL HYI LALBA LYZ LYZL1 LYZL2 LYZL4 ME1 ME2 ME3 MINDY4 MIP MPC2 MSL2 MTHFR MYO1C NR4A1 NR4A2 NR4A3 PEX6 PGLS PLIN2 PLIN3 PNPLA2 PNPLA3 PNPLA5 PPAT PSAT1 RBM45 SEPHS1 SEPHS2 SERPING1 SESTD1 SLC17A1 SLC17A2 SLC17A3 SLC17A4 SLC17A5 SLC25A15 SLC25A2 SOAT1 SOAT2 SPACA3 SPACA5 SPACA5B TALDO1 TENT5A TENT5B TENT5C TENT5D TEX29 TIMM44 TKT TKTL1 TKTL2 TMLHE TRAF1 TRAF2 TRAF3 TRAF4 TRAF5 TTPAL UPP1 UPP2 USP16 USP45

Column: gb-2007-8-11-r247-S1.xls-Cirreli_2005-Unnamed_30
Genes (130): ABCG1 ABCG4 ACACA ACACB ACBD7 ACOT9 ACOX1 ACSS1 ACSS2 AEBP1 AGPAT1 AGPAT2 AGXT ALDOA ALDOB ALDOC AMT AQP1 AQP2 AQP4 AQP5 AQP6 ARL3 BAK1 BAX BCL2 BCL2A1 BCL2L1 BCL2L10 BCL2L2 BOK CDO1 CPA1 CPA2 CPA3 CPA4 CPA5 CPA6 CPB1 CPB2 CPD CPE CPN1 CPO CPXM2 CPZ CRY1 CRY2 CYP4V2 DAO DBI DDO DHDH DUSP10 FAR1 FAR2 FASN GALK2 GALM GART GINS2 GPD1 GPD1L HAO1 HAO2 HGD HPD HPDL HYI LALBA LYZ LYZL1 LYZL2 LYZL4 LYZL6 ME1 ME2 ME3 MIP MPC2 MSL2 MTHFR MYO1C NR4A1 NR4A2 NR4A3 PEX6 PGLS PISD PLIN2 PLIN3 PNPLA2 PNPLA3 PNPLA5 PPAT PSAT1 SEPHS1 SEPHS2 SERPING1 SESTD1 SLC17A1 SLC17A2 SLC17A3 SLC17A4 SLC17A5 SLC25A15 SLC25A2 SOAT1 SOAT2 SPACA3 TALDO1 TENT5A TENT5B TENT5C TENT5D TEX29 TIMM44 TKT TKTL1 TKTL2 TMLHE TRAF1 TRAF2 TRAF3 TRAF4 TRAF5 UPP1 UPP2 USP16 USP45

Column: gb-2007-8-11-r247-S1.xls-Zimmerman_2006-HUMAN_ORTHOLOG_OF_FLY_SD_GENE
Genes (270): A1CF ABCG1 ABCG4 ACOX1 ACSBG1 ACSBG2 ACSF2 AHSA1 AP1M1 AP1M2 ARHGAP36 ARHGAP6 ARL3 ARSA ARSB ARSD ARSF ARSG ARSH ARSI ARSJ ARSL ATIC ATPAF1 BBS1 BTBD17 CABLES1 CABLES2 CACTIN CACYBP CALR CCDC102A CCDC102B CCNK CCT4 CCT8 CD63 CDC34 CDC37 CDC37L1 CDC40 CDC7 CHD1 CHD2 CHORDC1 CHSY1 CHSY3 CNEP1R1 CPA1 CPA2 CPA3 CPA4 CPA5 CPA6 CPB1 CPB2 CPO CREB3 CREB3L1 CREB3L2 CREB3L3 CREB3L4 CRLS1 CSNK2B CYP4V2 DDX17 DDX5 DDX51 DEAF1 DEK DNAJA1 DNAJA2 DNAJA4 DNAJB13 DNAJC11 DPF1 DPF2 DPF3 DUSP10 EDC3 EDF1 EIF3G EIF4H ELAVL1 ELAVL2 ELAVL3 ELAVL4 ELP2 FAXC FLNA FLNB FLNC G3BP1 G3BP2 GALNS GARS1 GART GDA GGCX GLTP GPAM GTF2H2 GTF2H2C HERC3 HERC4 HES1 HES4 HNRNPA0 HNRNPA1 HNRNPA1L2 HNRNPA2B1 HNRNPA3 HNRNPAB HNRNPD HNRNPDL HNRNPR HOMER1 HOMER2 HOMER3 HSD3B1 HSD3B2 HSD3B7 HSP90AA1 HSP90AB1 HSPD1 IMPA1 IMPA2 ITGB1BP2 KARS1 KAT5 KCNJ11 KCNJ12 KCNJ14 KCNJ2 KCNJ3 KCNJ4 KCNJ5 KCNJ6 KCNJ8 KCNJ9 KL KLB LCT LCTL LGALS3BP LIPC LIPG LIPH LIPI LMAN2 LMAN2L LPIN1 LPIN2 LPIN3 LPL LRRC20 MARCKSL1 MARCO MARVELD2 MED26 METTL26 MSR1 NCAM1 NCAM2 NEMP1 NEMP2 NFKB1 NFKB2 NFKBIA NFKBIE NHERF1 NHERF2 NHERF4 NOM1 NONO NPHS2 NSDHL OCA2 OCEL1 OPN4 PABPN1 PABPN1L PAQR3 PCBP1 PCBP2 PCBP3 PCBP4 PCYT2 PDZK1 PEX5 PEX5L PGLYRP2 PLA1A PLEKHA3 PLEKHA8 POLR1F POLR2B PRPF39 PSPC1 PSPH PYCR1 PYCR2 PYCR3 RBM46 RBM47 SAFB SAFB2 SCARA5 SDR42E1 SDR42E2 SERAC1 SFPQ SLC16A14 SLC16A9 SLC23A1 SLC23A2 SLC25A21 SLC25A23 SLC25A24 SLC25A25 SLC25A41 SLC2A6 SLC2A8 SLC36A1 SLC36A2 SLC36A3 SLC36A4 SLC5A12 SLC5A5 SLC5A6 SLC7A10 SLC7A5 SLC7A6 SLC7A7 SLC7A8 SLTM SMARCA2 SMARCA4 SMYD1 SMYD2 SMYD3 STIP1 STOM STOML2 STOML3 STS SUGT1 SYNCRIP TAF8 TAOK1 TAOK2 TAOK3 TMEM138 TNNI1 TNNI2 TNNI3 TOP1 TOP1MT TRMT11 TTC27 TUFM UBE2K UBE2R2 UTP15 VWDE WARS1 WDR12 WIF1 ZC3H3 ZDHHC22

Column: gb-2007-8-11-r247-S1.xls-Zimmerman_2006-Unnamed_14
Genes (257): ABCG1 ABCG4 ACOX1 ACSBG1 ACSBG2 AHSA1 AP1M1 AP1M2 ARHGAP6 ARL3 ARSA ARSB ARSD ARSF ARSG ARSH ARSI ARSJ ARSL ATIC ATPAF1 CABLES1 CABLES2 CACYBP CALR CALR3 CCDC102A CCDC102B CCNK CCT4 CCT8 CD63 CDC34 CDC37 CDC37L1 CDC40 CDC7 CHD1 CHD2 CHORDC1 CHSY1 CNEP1R1 CPA1 CPA2 CPA3 CPA4 CPA5 CPA6 CPB1 CPB2 CPO CREB3 CREB3L1 CREB3L2 CREB3L3 CREB3L4 CRLS1 CYP4V2 DDX17 DDX5 DDX51 DEAF1 DEK DNAJA1 DNAJA2 DNAJA4 DNAJB13 DNAJC11 DND1 DPF1 DPF2 DPF3 DPP3 DUSP10 EDC3 EDF1 EIF3G EIF4H ELAVL1 ELAVL2 ELAVL3 ELAVL4 ELP2 FAXC FLNA FLNB FLNC G3BP1 G3BP2 GALNS GART GBA3 GDA GGCX GLTP GPAM HERC3 HERC4 HES1 HES4 HNRNPA0 HNRNPA1 HNRNPA2B1 HNRNPA3 HNRNPAB HNRNPD HNRNPDL HNRNPR HOMER1 HOMER2 HOMER3 HSD3B1 HSD3B2 HSD3B7 HSP90AA1 HSP90AB1 HSPD1 IMPA1 IMPA2 ITGB1BP2 KARS1 KAT5 KCNJ11 KCNJ12 KCNJ14 KCNJ2 KCNJ3 KCNJ4 KCNJ5 KCNJ6 KCNJ8 KCNJ9 KL KLB LCT LCTL LGALS3BP LIPC LIPG LIPH LIPI LMAN2 LMAN2L LPIN1 LPIN2 LPIN3 LPL LRRC20 LY6G5B MARCKS MARCKSL1 MARCO MARVELD2 MED26 MSR1 NCAM1 NCAM2 NFKB1 NFKB2 NFKBIA NFKBIE NHERF1 NHERF2 NHERF4 NOL12 NOM1 NONO NPHS2 NSDHL OCA2 OCEL1 OPN4 PABPN1 PAQR3 PCBP1 PCBP2 PCBP3 PCBP4 PCYT2 PDZK1 PEX5 PEX5L PGLYRP2 PLA1A PLEKHA3 PLEKHA8 POLG2 POLR1F POLR2B PRPF39 PSPC1 PSPH PYCR1 PYCR2 PYCR3 SAFB SAFB2 SCARA5 SERAC1 SFPQ SLC16A14 SLC16A9 SLC23A1 SLC23A2 SLC25A21 SLC25A23 SLC25A24 SLC25A25 SLC25A41 SLC2A6 SLC2A8 SLC36A1 SLC36A2 SLC36A3 SLC36A4 SLC5A12 SLC5A5 SLC5A6 SLC5A8 SLC7A10 SLC7A5 SLC7A6 SLC7A7 SLC7A8 SLTM SMARCA2 SMARCA4 SMYD1 SMYD2 SMYD3 STIP1 STOM STOML2 STOML3 STS SUGT1 SYNCRIP TAF8 TAOK1 TAOK2 TAOK3 TMEM138 TNNI1 TNNI2 TNNI3 TOP1 TOP1MT TTC27 TUFM UBE2K UBE2R2 UTP15 WARS1 WDR12 WIF1 ZC3H3 ZDHHC22
